Paper: PMC7015941
Gene lists read by software from the paper's tables and supplementary files (Rummagene). Names were converted to human gene symbols, whatever the organism studied; row order is not kept.

Column: 41419_2020_2306_MOESM1_ESM.docx-5-Unnamed_0; 41419_2020_2306_MOESM1_ESM.docx-6-Unnamed_0
Caption: were also generated using lentiviral constructs. The shRNA sequences are presented in Supplementary Table **S1**  Supplementary Tables S1-S24
Genes (13): IL11, IL2, CCL1, CSF2, IL13, IL3, IFNG, IL4, IL7, CSF3, CCL24, IL10, IL6

Column: 41419_2020_2306_MOESM1_ESM.docx-10-General_Name
Caption: were also generated using lentiviral constructs. The shRNA sequences are presented in Supplementary Table **S1**  Supplementary Tables S1-S24
Genes (36): ACTN4, MYL12B, PKM, MYO1C, RPL14, HSPA9, HNRNPH1, RPL7, ACTB, PSMD10, TUBB, NONO, NPM1, PLEC, MYO6, RPS2, SFPQ, TUBA1B, RPL29, TRAP1, ATP5F1A, RPL18, ALB, RPL4, NAA50, STAT3, CLINT1, CLTC, MYL3, RPL6, MYO1E, XPNPEP3, HSPA8, C10orf67, MYH9, MYL6
